Paper: PMC10056456
Gene lists read by software from the paper's tables and supplementary files (Rummagene). Names were converted to human gene symbols, whatever the organism studied; row order is not kept.

Column: nutrients-15-01504.nxml--Unnamed_0; nutrients-15-01504.nxml--H_pylori
Caption: able to specifically revert some of the transcriptional changes induced by H. pylori infection (**Table 6**)  Table showing the 36 DEGs from RNA-seq analysis. Genes are reported with both the Ensembl ID and Gene SymbolGene SymbolMT1ECCN2EGR1MT1XID1TFRCANKRD1ERRFI1SPRY4FOSL1EPHA2DUSP4DLX2ENC1GBP1PRAG1MAFFDUSP5AMIGO2MT2AFOSELF3SMAD7MFSD2ASLC30A1HIVEP3TCIMPTPREGBP3DUSP6PLCXD2STC1ENSG00000282057VCAM1CEACAM19NBPF26
Genes (35): DUSP6, MT2A, ERRFI1, AMIGO2, SPRY4, PTPRE, ELF3, STC1, MAFF, PRAG1, DLX2, VCAM1, MT1E, MT1X, HIVEP3, SMAD7, ANKRD1, FOS, NBPF26, ID1, CCN2, EPHA2, EGR1, ENC1, MFSD2A, GBP3, DUSP4, DUSP5, TFRC, PLCXD2, GBP1, FOSL1, TCIM, CEACAM19, SLC30A1
